Source: Rummagene, which extracts columns of genes from supplementary tables. Genes are given as human symbols even where the study used another organism, and not in the table's order.

Genes (1149): A4GALT, AASDHPPT, ABCA1, ABCA12, ABHD3, ABHD5, ABI3BP, ABLIM1, ACAA2, ACAT2, ACLY, ACSL1, ACSL3, ACSS2, ADAM17, ADCY3, ADD3, ADGRA2, ADGRE2, ADGRF4, ADGRG1, ADIRF, ADK, ADRB2, AK1, AK3, AKR1B10, AKR1C1, AKR1C2, AKT3, AKTIP, ALDH1A3, ALDH2, ALDH3A2, ALDH3B2, ALDH7A1, ALDOC, ALOX15B, AMACR, AMIGO2, ANGPTL4, ANKRD10, ANKRD36B, ANKS1A, ANPEP, ANTXR1, ANXA1, ANXA11, ANXA3, ANXA5, ANXA6, AOX1, AP1G1, AP1S2, AP2B1, AP4M1, APLP2, APP, APPL1, AQP3, ARAP2, ARG2, ARHGAP29, ARHGAP32, ARHGEF5, ARL4C, ARL5B, ARL6IP5, ARNT, ARPC1B, ARSD, ARTN, ASAH1, ASAP3, ASMTL, ASNS, ASPM, ASS1, ATF2, ATL2, ATP13A2, ATP2B1, ATP2C1, ATP6V0A1, ATP6V0B, ATP6V0D1, ATP6V1B2, ATP6V1H, ATP8B2, ATRX, AVEN, AXL, AZGP1, B4GALT4, BABAM1, BACE1, BACH1, BAG1, BAMBI, BCAM, BCAT1, BCL2L1, BCOR, BDH1, BHLHE40, BICD2, BIVM, BLOC1S6, BMI1, BMP1, BOK, BPNT1, BRD3, BSPRY, BTG2, BTG3, BTN3A3, C1QTNF1, C1R, CA12, CALM1, CALML3, CALML5, CALR, CALU, CANX, CAPNS2, CAPRIN2, CARS1, CASP1, CASP7, CAST, CAV1, CAVIN1, CBLB, CBX4, CBX6, CCDC80, CCDC85B, CCN2, CCND1, CCND2, CCT5, CD109, CD151, CD1D, CD24, CD44, CD55, CD58, CD59, CD99, CDA, CDC37L1, CDC42BPA, CDC42EP3, CDC42SE2, CDCA7, CDH1, CDK14, CDK5R1, CDK9, CDKN1A, CDKN1C, CDKN2A, CDKN2B, CDS1, CEACAM6, CELSR2, CEP170, CEP68, CERT1, CES2, CFL2, CFLAR, CHEK1, CHMP1B, CHST2, CHSY1, CHUK, CIAO2B, CIDEC, CITED2, CKB, CLCA2, CLCN3, CLCN5, CLDN1, CLEC2B, CLINT1, CLIP1, CLMP, CLTB, CMTM3, CNN3, CNTN1, COL17A1, COL1A1, COL27A1, COL3A1, COL4A1, COL4A2, COL4A5, COL4A6, COL5A1, COL5A2, COL5A3, COL6A1, COL6A2, COL6A3, COL7A1, COPG2, COPS8, COX6A1, CPA4, CPD, CPEB2, CPEB4, CRABP2, CRCT1, CREBZF, CREG1, CROT, CRTAP, CRYAB, CRYBG2, CSNK1D, CSPG4, CSTB, CTDSP1, CTDSPL2, CTSB, CTSC, CTSD, CTSF, CTSH, CTSZ, CUX1, CXADR, CXCL1, CXCL14, CXCL2, CXCL3, CXCL5, CXCL6, CXCL8, CYB561, CYB5A, CYB5R2, CYCS, CYP27B1, CYP2C9, CYP2S1, CYP51A1, CYSTM1, CYTH3, CYYR1, DAB2IP, DAG1, DAPP1, DBI, DBN1, DCBLD1, DCN, DCXR, DDAH2, DDOST, DDR1, DDX17, DDX54, DEFB1, DENND5A, DHCR24, DIAPH1, DKK1, DKK3, DLL1, DLX1, DMKN, DMXL1, DNAJB1, DNAJB4, DNAJB6, DNAJC1, DNAJC15, DNER, DOCK4, DPYSL2, DSC1, DSC2, DSEL, DSG1, DSG3, DST, DTNA, DUSP14, DUSP16, DUSP5, DUSP6, DYNC1LI1, DYNLT3, DYRK3, EBP, EDN1, EFEMP1, EFEMP2, EFNB1, EFNB2, EFS, EGF, EGR3, EHD2, EHF, EID1, EIF2AK2, EIF4E, EIF4EBP1, EIF5, EIF5A2, ELL2, ELP5, EMP1, EMP2, EMP3, ENSA, ENTR1, EPAS1, EPB41L4B, EPHA2, EPHB6, EPPK1, ERAP2, ERBB3, ERLIN1, ESYT1, ETS1, ETS2, EVL, EXT1, EXT2, EXTL2, EZR, F2RL1, F3, FAAH, FADS2, FAM135A, FAM13A, FAS, FASN, FAT2, FBLN1, FBN1, FBN2, FBXO3, FBXO4, FBXO8, FDFT1, FDPS, FDXR, FEM1B, FER, FERMT2, FEZ1, FEZ2, FGF1, FGFBP1, FGG, FHL1, FHOD1, FKBP11, FKBP1B, FKBP4, FKBP5, FKBP7, FLNA, FLOT2, FLRT2, FMNL2, FN1, FNBP1, FNDC3B, FOXC1, FOXO1, FOXO3, FPGT, FRAS1, FSCN1, FSTL1, FTH1, FUS, FXR1, FXYD3, FXYD5, FYCO1, FZD8, G0S2, GAA, GAB1, GABPB2, GADD45A, GALNT2, GANAB, GAS1, GBE1, GBP1, GCH1, GCLC, GCLM, GEM, GEMIN6, GET1, GFOD1, GHITM, GIPC1, GJB2, GLB1, GLG1, GLS, GLT8D1, GLTP, GLUL, GLYR1, GNA12, GNAL, GNB4, GNB5, GNPNAT1, GNS, GOLGA4, GOT1, GPNMB, GPR161, GPR87, GPS1, GPX1, GPX3, GRAMD2B, GRIA3, GRK3, GRN, GSN, GSTA1, GSTM3, GSTO1, H1-0, H2BC21, HACD1, HACD3, HAS2, HAS3, HCAR3, HDAC8, HDGFL3, HES1, HES2, HEXA, HFE, HIGD1A, HILPDA, HINT3, HIP1R, HIVEP2, HLA-A, HLA-B, HLA-C, HLA-DMB, HLA-E, HLA-F, HMGCR, HMGCS1, HMGN4, HNRNPD, HOMER2, HOOK1, HOOK3, HOXA5, HOXC6, HP1BP3, HPGD, HR, HS2ST1, HSCB, HSD17B7, HSF2BP, HSPA1A, HSPA2, HSPA4L, HSPB1, HSPG2, HTRA1, HYCC1, ID4, IDH1, IDH3A, IDI1, IDS, IER2, IER3, IER5, IFI27, IFNAR2, IFNGR1, IFRD1, IGF2R, IGFBP2, IGFBP3, IGFBP6, IGSF9, IKBKB, IL13RA1, IL1R1, IL1RAP, IL1RN, IL36G, IL6, IL6ST, INPP4B, INSIG1, IRF6, ISOC1, ITFG1, ITGA3, ITGA5, ITGAV, ITGB4, ITGB6, ITGB8, ITM2A, ITM2B, ITPR1, ITPRID2, ITPRIP, ITSN1, ITSN2, IVL, JAM3, JUND, JUP, KAT2B, KCNK1, KDELR2, KIAA0040, KIF1C, KIF23, KITLG, KLC3, KLF11, KLF3, KLF4, KLF6, KLF9, KLHL5, KLK1, KLK11, KLK13, KLK5, KLK7, KLK8, KMT5B, KRT1, KRT10, KRT15, KRT16, KRT6B, KRT75, KRTDAP, LAD1, LAMB1, LAMB2, LAMB3, LAMC1, LAMC2, LCE3D, LCMT1, LCOR, LDLR, LEPR, LGALS1, LGALSL, LHFPL6, LIG4, LIMK2, LIPG, LMAN1, LNX2, LOX, LOXL2, LPAR3, LPIN1, LPXN, LRP1, LRRC1, LRRC8B, LTB4R, LTBP1, LUC7L3, LY6K, LYPD3, M6PR, MAD1L1, MAF, MAFF, MAGED2, MAL2, MALT1, MAN1A1, MAOA, MAP1B, MAP3K2, MAP3K20, MAP3K5, MAP4K4, MAPK13, MAPRE2, MARK1, MAZ, MBNL1, MBOAT7, MBP, MCAM, MCM10, ME1, MED28, MEF2A, MEIS2, MET, MFAP5, MGAT2, MGST1, MGST3, MICAL2, MIF4GD, MINPP1, MKLN1, MLLT3, MLX, MMAB, MMD, MMP10, MMP14, MMP2, MMP28, MMP9, MOAP1, MOXD1, MPDZ, MPZL1, MPZL2, MR1, MSMO1, MSN, MSRB2, MT1E, MT1G, MT1H, MTHFD2, MTSS1, MTURN, MTUS1, MUC1, MYL6B, MYLK, MYO18A, MYO1B, MYO6, N4BP1, NAPA, NAV1, NCOA3, NCOA7, NDE1, NEBL, NECAB1, NECTIN4, NEDD4, NEFL, NEFM, NEK6, NEK7, NET1, NFIA, NFKBIZ, NFRKB, NHSL3, NID1, NIPAL3, NIPBL, NKIRAS2, NLRX1, NME7, NMI, NNT, NOL7, NR2F6, NR3C1, NRP1, NSD2, NSDHL, NSG1, NSL1, NT5C2, NT5E, NTRK2, NUAK2, NUCB1, NUCB2, NUCKS1, NUDT4, NUP54, NUP58, NUP98, ODC1, OPTN, ORMDL2, OS9, OSBPL1A, OSBPL2, OSBPL9, OSMR, OXTR, P3H1, P3H2, P4HA1, P4HA2, P4HTM, PAIP1, PAK2, PAK6, PALM2AKAP2, PALMD, PANK3, PANX1, PARVA, PATJ, PAX8, PBX2, PCBP2, PCCA, PCDH7, PCDHGC3, PDCL3, PDE4B, PDGFC, PDIA4, PDK3, PDLIM1, PDLIM4, PDP1, PDPN, PDZD2, PELI1, PERP, PEX7, PFKFB2, PFKFB3, PGM3, PHF20L1, PHGDH, PHLDA2, PHLPP1, PHTF2, PI3, PIGN, PIK3C2A, PIK3CA, PIK3CB, PIK3R1, PIM1, PIP4K2C, PIR, PKD2, PKM, PKP2, PKP3, PLA2R1, PLAC8, PLD1, PLEK2, PLEKHA3, PLEKHB2, PLIN2, PLK2, PLOD1, PLOD2, PLOD3, PLTP, PMAIP1, PMP22, POF1B, POLR2A, POLR2I, POMZP3, POPDC1, POPDC2, PPARD, PPIB, PPIL4, PPL, PPP1CB, PPP1R15A, PPP1R18, PPP1R3C, PPP2R2B, PPP2R2C, PPP4R2, PQBP1, PRCP, PRG2, PRH1, PRICKLE2, PRKACB, PRKAG2, PRKCH, PRKCI, PRKD3, PRNP, PROCR, PRPS1, PRSS22, PRSS23, PSAP, PSAT1, PSIP1, PSME4, PSTPIP2, PTBP3, PTGS1, PTHLH, PTP4A1, PTPN1, PTPN14, PTPN2, PTPRF, PTPRZ1, PTX3, PXDN, PXK, PXN, PYGB, PYGO2, QKI, QSOX1, R3HDM1, RAB11A, RAB25, RAB27A, RAB29, RAB31, RAB34, RABGGTB, RABIF, RAC2, RAD17, RAET1E, RALGAPB, RAP1B, RAPGEF2, RARG, RASA1, RASSF5, RBBP9, RBM12, RBM39, RBPMS, RDH10, RDH11, RECQL, REL, RELCH, RHCG, RHOB, RHOD, RIPK2, RND3, RNF6, RPGR, RPL30, RPS26, RPS6KB1, RRAGC, RRAS, RSF1, RTN4R, RTN4RL1, RTTN, RUFY3, RUNX1, S100A10, S100A14, S100A3, S100A7, S100P, S1PR3, S1PR5, SACS, SAP30, SAR1A, SAT1, SBNO1, SBSN, SC5D, SCAMP2, SCD, SCD5, SCG5, SCRIB, SDCBP2, SDCCAG8, SDHA, SDR16C5, SEC14L2, SEC23A, SEC24A, SEC24D, SEC61A2, SECISBP2, SELENOO, SEMA3C, SEMA4B, SEMA6D, SENP7, SERPINA3, SERPINB13, SERPINB2, SERPINB3, SERPINB4, SERPINE1, SERPINE2, SERPINH1, SESN3, SETBP1, SGCB, SGK1, SGPL1, SH2B3, SH3BGRL, SH3GLB2, SH3KBP1, SH3YL1, SHCBP1, SIL1, SIN3B, SIPA1, SIRPA, SKIC8, SKP1, SLC16A1, SLC16A3, SLC19A2, SLC1A4, SLC25A37, SLC26A2, SLC27A3, SLC27A4, SLC2A3, SLC30A7, SLC31A2, SLC35A3, SLC35F2, SLC38A1, SLC39A1, SLC39A8, SLC3A2, SLC44A2, SLC4A2, SLC4A7, SLC6A11, SLC6A14, SLC6A15, SLC7A5, SLPI, SMAP1, SMARCA1, SMARCA2, SMIM3, SMURF2, SNAI2, SNAPC1, SNRPA, SNTA1, SOAT1, SOCS4, SOD2, SORT1, SOX7, SOX9, SP2, SPARC, SPINK5, SPINT1, SPPL3, SPRR1B, SPRR2B, SPRR3, SPTBN2, SPTBN5, SQLE, SRA1, SRCAP, SRPX, SRSF11, SRSF5, SRSF8, SSBP3, SSR1, SSR2, ST13, ST3GAL5, ST6GALNAC2, ST6GALNAC4, ST7, STARD10, STARD3, STARD4, STC1, STIP1, STK26, STMN3, STON1, STRADB, STRBP, STXBP5, STYXL1, SULF2, SUPT3H, SVIL, SYNPO, SYTL2, TACSTD2, TAF15, TAF1B, TAPBP, TAX1BP1, TBC1D1, TBC1D3, TBC1D8, TBX1, TCF3, TCF7L2, TCFL5, TDRD7, TFE3, TFPI2, TGFA, TGFB1, TGFB1I1, TGFBI, TGFBR1, TGFBR2, TGIF2, TGM1, TGOLN2, THAP11, THBS1, THOC2, THOC3, TIAM1, TIMP1, TIMP2, TINCR, TJP1, TLE1, TM4SF1, TM7SF3, TMED3, TMED7, TMEM147, TMEM237, TMEM54, TMTC1, TNC, TNFRSF10D, TNFRSF21, TNFRSF6B, TNFSF9, TNS3, TOB1, TOP2A, TOPORS, TP53I3, TP63, TPBG, TPD52, TPM1, TRAF3, TRAK1, TREM1, TRIB1, TRIM16, TRIM2, TRIM22, TRIM29, TRIM35, TRMT6, TRNAU1AP, TRPC1, TSC22D3, TSHZ1, TSPAN4, TSPAN5, TTBK2, TTC3, TTC7A, TUBA1A, TUBB, TUFT1, TWSG1, TXNIP, TXNRD1, UBE2E1, UGCG, UGDH, UGP2, UGT1A10, ULBP2, UNC13B, UPP1, VAMP2, VANGL2, VCAN, VEGFA, VEGFC, VEZF1, VIM, VLDLR, VMP1, VPS13B, VPS4B, VPS54, VSIR, WARS1, WNT10A, WNT5A, XPO1, XYLT2, YWHAQ, ZBTB43, ZDHHC4, ZFHX3, ZMYM6, ZNF148, ZNF185, ZNF22, ZNF224, ZNF281, ZNF639, ZNF711, ZNRF1
Column: 13023_2022_2434_MOESM1_ESM.xlsx-Table_S3_A_B_PP_cut_off-Unnamed_10
Caption: keratinocytes was compared by microarray hybridization. Differentially expressed genes are listed in Additional file **1**  Additional file1. Table S1. Differentially expressed genes in affected plantar hyperkeratosic skin of RSPO1-mutated patient vs plantar control - Affimetrix microarrays U133a Raw data).Values in the Signal column reflect intensity. The Detection column assigns a call of Present, Absent, or Marginal to each probe set and the “Detection p-value” column provides an assessment of statistical significance of each call. The “Descriptions” column provides summary information about each transcript. Table S2. Differentially expressed genes in affected plantar hyperkeratosic skin of RSPO1-mutated patient vs plantar control - Affimetrix microarrays U133b Raw data).Values in the Signal column reflect intensity. The Detection column assigns a call of “Present, Absent, or Marginal to each probe set and the Detection p-value column provides an assessment of statistical significance of each call. The Descriptions column provides summary information about each transcript. Table S3. Differentially expressed genes in affected plantar hyperkeratosic skin of RSPO1-mutated patient vs plantar control. Table S3 summarizes 1747 differentially expressed genes with detection p value <0.05 in both samples and a >2.0 or <0.5 ANp/Cp fold change. Table S4. Individual identification of GO-enriched genes differentially expressed genes in affected plantar hyperkeratosic skin of RSPO1-mutated patient vs plantar control.Genes in Supplementary Table S3 were filtered for Gene Ontology (GO)-annotated genes and clustered in biological processes. Individual identified GO-enriched genes are reported

Genes (131): ABCA12, AQP3, ASAH1, CAV1, CCN2, CDH1, CERT1, CLDN1, COL17A1, COL1A1, COL27A1, COL3A1, COL4A1, COL4A2, COL4A5, COL4A6, COL5A1, COL5A2, COL5A3, COL6A1, COL6A2, COL6A3, COL7A1, CSTB, DAG1, DCN, DDR1, DKK1, DKK3, DSC1, DSC2, DSG1, DSG3, DST, EPPK1, FBLN1, FBN1, FBN2, FGG, FLRT2, FN1, FZD8, GJB2, HAS2, HAS3, HSPG2, HTRA1, IRF6, ITGA3, ITGA5, ITGAV, ITGB4, ITGB6, ITGB8, IVL, JUP, KLF3, KLF4, KLF9, KLK1, KLK11, KLK13, KLK5, KLK7, KLK8, KRT1, KRT10, KRT15, KRT16, KRT6B, KRT75, KRT9, KRTDAP, LAMB1, LAMB2, LAMB3, LAMC1, LAMC2, LCE3D, LOX, LOXL2, LTBP1, MFAP5, MMP10, MMP14, MMP2, MMP28, MMP9, NID1, P4HA1, PERP, PI3, PKP2, PKP3, PLOD3, PPL, PRG2, S100A10, S100A14, S100A3, S100A7, S100P, SBSN, SERPINE1, SERPINH1, SNAI2, SOX9, SPARC, SPINK5, SPINT1, SPRR1B, SPRR2B, SPRR3, SULF2, TGFB1, TGFB1I1, TGFBI, TGFBR1, TGFBR2, TGM1, THBS1, TIMP1, TIMP2, TJP1, TNC, TP63, UGCG, VCAN, VIM, WNT10A, WNT5A
Column: 13023_2022_2434_MOESM1_ESM.xlsx-Table_S4-Unnamed_0

Paper: PMC9295301
